Source: Rummagene, which extracts columns of genes from supplementary tables. Genes are given as human symbols even where the study used another organism, and not in the table's order.

Genes (5): SLC25A5 C5 C4A CD4 C7
Column: i1537-2073-30-2-78.nxml-Table_3-NLI

Genes (7): C7 C4A LDB1 C5 CD4 SLC25A5 C6
Column: i1537-2073-30-2-78-s01.pdf-0-Unnamed_1

Paper: PMC11123610
